Gene lists read by software from the paper's tables and supplementary files (Rummagene). Names were converted to human gene symbols, whatever the organism studied; row order is not kept.

Genes (16): CDH23, HARS1, MYO7A, CEP78, CLRN1, WHRN, CEP250, ABHD12, CIB2, PCDH15, USH1G, ARSG, ADGRV1, PDZD7, USH2A, USH1C
Column: v1.xml-Table_1-Gene

Paper: PMC8613301
